Paper: PMC7327006
Gene lists read by software from the paper's tables and supplementary files (Rummagene). Names were converted to human gene symbols, whatever the organism studied; row order is not kept.

Column: 41419_2020_Article_2694.nxml--Gene_id; 41419_2020_Article_2694.nxml--Gene_name
Caption: RNA-seq analysis indicated HSPG2 significantly upregulation in AML patients compared with healthy controls (Fig. **1**)  Ten differentially expressed genes between AML patients and healthy controlsATXN7CDH4HSPG2UXTSETGLT1D1ADD1ABCA13YY1CCAR1
Genes (10): YY1, CCAR1, SET, ADD1, ABCA13, ATXN7, CDH4, GLT1D1, HSPG2, UXT

Column: 41419_2020_2694_MOESM1_ESM.doc-0-Genes
Caption: Table S1
Genes (359): STC1, HIVEP1, HSPA12A, ZGRF1, GOLGB1, HS6ST2, SSR1, STAG2, ARNT2, CNTNAP2, VARS2, ATRX, PCDHB14, UPF3B, EGFR, AHDC1, DVL3, TTC39C, RAX, CACHD1, SLC25A30, TNFRSF4, FBN2, DNAJA1, RPL8, TBC1D14, RHOT1, SLC25A32, SULF2, WASHC2C, ATAD5, CYYR1, PPT1, MAPDA, HIBCH, DCX, FDFT1, SMG7, NCOA3, CFH, CPNE8, RBBP4, TRIM69, SKIC8, HLA-DRA, ZHX1, DSP, GYG1, FRK, PREPL, SIX4, RBM48, TRIM26, CEP152, CCAR1, EWSR1, MT1G, ZNF221, MAPK11, ARFGAP2, IRS2, RTN4, APP, NFE2L3, KIAA1671, EIF4E3, ITGB3BP, DCHS2, FBXO44, SYT1, ZNF462, H4C5, CUL2, TIFA, LRRC20, POGZ, IKBKB, CLCN2, NBPF12, SLC25A13, ADD1, COQ10A, LIMCH1, OLFM1, MYLK, PNKD, SCAP, COP1, SEH1L, ABR, SULT1A3, CEACAM1, VCP, KDM8, FANCD2, NCAPD3, CASP8, DDIT4, HSD17B14, RRM2, XRCC6, DLX3, CFL1, CDH4, JAK3, CRABP2, SLC9B2, BICC1, SMAD9, ITPRID2, IQGAP1, SPINK2, HUNK, SUMO1, SLC1A4, CALM1, STARD13, SREBF2, C2CD2, VAPB, SORL1, ABCA5, TBC1D1, KCNB2, HLA-A, STAR, KIAA1549, BTBD17, PSMD1, NCAPG2, SCNN1G, CHMP5, KAT6B, CHD9, COTL1, NFKBIE, HSPG2, CLSTN3, TUBA1B, PKM, GLT1D1, WIPF3, MYEOV, WWC3, LTF, TYK2, BID, JUN, ATXN7, MMP2, BRIP1, H3C13, PDPR, PRC1, TEX2, ANKHD1, SYNE2, VPREB3, ZNF558, MGAT3, LUC7L2, CSAG2, MAGED4, PIP5K1B, RYR2, TMEM178B, PHF23, CARD8, RRAGD, RLN2, PLA2G4C, SMU1, IL12RB2, IFNGR2, ABRAXAS1, TAP1, TACC1, LRRC37A3, CENPE, FCGBP, PUS7L, ISCU, RAP1B, TLR7, ZNF518A, MT1E, UXT, SET, MIER1, MYPN, YY1, MGAT4A, DMXL1, VCAM1, BACH2, CAV1, PITPNB, MARCKS, YPEL5, EIF2A, MAP3K8, ANKRD36B, SOX2, CEP43, GFRA2, POLE2, EMB, PARP14, LRCH1, FUT9, ING1, TRIQK, SLC29A1, MAP3K7, RAB37, MTMR14, PTGR1, ATP6V1C2, FANCI, PSMC5, FOXO1, DKC1, CCDC160, CELF2, PUM2, COL12A1, PSEN1, DROSHA, ETS2, UST, CCHCR1, ZBTB21, ENPP4, ACO1, USP25, TBX3, PRRC2C, ZNF747, ABCA13, PHF21A, PALB2, ANKRD36, RPS18, CNTFR, NUP42, RBL1, OR2I1, IFNAR1, MRFAP1, MBOAT2, MIGA1, PPP3CA, ALK, FABP5, C6orf132, HP1BP3, MYADM, FOXP1, GGA3, PCF11, HIPK2, SRRM1, MR1, AKAP12, NOL6, ATRN, FAM131A, EIF4G3, SERP2, DNAJC12, B4GALT1, LCOR, TNFRSF21, RGPD1, MYCBP2, CEP57L1, TNIP1, CEMIP2, ANGPT1, RO60, PPP1R14C, BLM, USP40, KNL1, CEACAM3, ZFAND2B, DEPDC1, OAS3, SIX3, PGM2, OBSL1, STX16, SMARCA4, ZNF3, MAB21L3, CBFA2T2, CHI3L1, RIPOR2, HMX2, SDC4, MPDU1, JAG1, ATP5F1A, ATOSB, SGO1, ZNF185, FBLN1, SEC31A, C6orf58, KIDINS220, BANK1, PLCB4, BHLHE40, MAGEA6, LTN1, OXR1, CCDC25, VDR, PTMA, IFT52, SRSF5, KMT2E, NEDD9, VPS41, LGALS3, LAP3, SPATA13, TMSB4X, ADAMTS1, MAGEC1, MARK2, CD47, PIM3, ATP11A, CNOT10, TRAF3, CAMKK2, RNF38, MSRB3, KCNE4, CRYGN, AK1, CDK11B, TMEM215, SLC4A7, BICD2, RAB32, RNMT, MSH6, CA8, RASSF1, NCBP2, CKAP5, TOLLIP, ZIC5, RGL1, MYO16, MEF2C, MTF2
